Paper: PMC11101642
Source: Rummagene, which extracts columns of genes from supplementary tables. Genes are given as human symbols even where the study used another organism, and not in the table's order.

Column: 41467_2024_48088_MOESM4_ESM.xlsx-Supp_Fig_11c-qPCR
Genes (5): ACTB, CDKN1A, DCN, RRAD, TIMP1
